Paper: PMC11041639
Gene lists read by software from the paper's tables and supplementary files (Rummagene). Names were converted to human gene symbols, whatever the organism studied; row order is not kept.

Column: fnins-18-1332419.nxml-Table_1-Gene
Genes (6): CELA2A CRBN NEK9 PRP4K PRRX1 RABGEF1

Column: fnins-18-1332419.nxml-Table_4-Method
Genes (21): ADH1B ADH1C CELA2A CHRNA4 CNR2 CRBN DRD4 GABBR1 GABBR2 HIP1 LRP1 NCOR1 NPAS4 OGFR OPRM1 PRP4K PRRX1 RABGEF1 SHANK1 TBX2 TF

Column: fnins-18-1332419.nxml-Table_4-Genes
Genes (5): CHRNA4 FAAH GRIA3 LNPEP NEK9

Column: Table_3.XLSX-AD001_Family-Supplementary_Table_3_Genes_in_homozygous_regions_across_families
Genes (27): ACY3 AIP ALDH3B2 ANKRD13D CABP2 CABP4 CARNS1 CDK2AP2 CLCF1 CORO1B GPR152 GRK2 GSTP1 KDM2A NDUFV1 NUDT8 PITPNM1 POLD4 PPP1CA PTPRCAP RAD9A RHOD RPS6KB2 SSH3 TBC1D10C TBX10 TMEM134

Column: Table_3.XLSX-AD001_Family-Unnamed_1
Genes (22): BRSK1 COX6B2 DNAAF3 GARIN5B HSPBP1 IL11 ISOC2 KMT5C NAT14 PPP6R1 PTPRH RPL28 SHISA7 SSC5D SYT5 TMEM150B TMEM190 TMEM238 TMEM86B TNNI3 UBE2S ZNF628

Column: Table_3.XLSX-AD001_Family-Unnamed_2
Genes (21): B3GALT4 BAK1 COL11A2 CUTA DAXX HSD17B8 ITPR3 KIFC1 PFDN6 PHF1 RGL2 RING1 RPS18 RXRB SLC39A7 SYNGAP1 TAPBP VPS52 WDR46 ZBTB22 ZBTB9

Column: Table_3.XLSX-AD001_Family-Unnamed_3
Genes (16): ARFGAP1 BHLHE23 BIRC7 CHRNA4 COL20A1 DIDO1 EEF1A2 FNDC11 GID8 KCNQ2 NKAIN4 PPDPF PTK6 SLC17A9 SRMS YTHDF1

Column: Table_3.XLSX-AD001_Family-Unnamed_4
Genes (21): ASAP3 CNR2 E2F2 ELOA EPHB2 FUCA1 GALE HMGCL HNRNPR HTR1D ID3 KDM1A LUZP1 LYPLA2 PITHD1 PNRC2 RPL11 SRSF10 TCEA3 TEX46 ZNF436

Column: Table_3.XLSX-AD001_Family-Unnamed_5
Genes (5): ADRM1 HRH3 LAMA5 OSBPL2 RPS21

Column: Table_3.XLSX-AD002_Family-Supplementary_Table_3_Genes_in_homozygous_regions_across_families
Genes (46): A4GALT ACO2 ARFGAP3 ATP5MGL CCDC134 CENPM CHADL CSDC2 CYB5R3 CYP2D6 CYP2D7 DESI1 DNAJB7 EP300 L3MBTL2 MEI1 NAGA NDUFA6 NFAM1 PACSIN2 PHETA2 PHF5A PMM1 POLDIP3 POLR3H RANGAP1 RBX1 RRP7A SEPTIN3 SERHL2 SHISA8 SLC25A17 SMDT1 SMIM45 SNU13 SREBF2 ST13 TCF20 TEF TNFRSF13C TOB2 TTLL1 WBP2NL XPNPEP3 XRCC6 ZC3H7B

Column: Table_3.XLSX-AD003_Family-Unnamed_2
Genes (29): ACTN3 B4GAT1 BANF1 BBS1 BRMS1 CATSPER1 CCDC87 CD248 CNIH2 CST6 CTSF DPP3 DRAP1 EIF1AD GAL3ST3 KLC2 MRPL11 NPAS4 PACS1 PELI3 RAB1B RIN1 SART1 SF3B2 SLC29A2 TMEM151A TSGA10IP YIF1A ZDHHC24

Column: Table_3.XLSX-AD003_Family-Unnamed_3
Genes (15): CASKIN2 GGA3 GRB2 JPT1 LLGL2 MIF4GD MRPS7 MYO15B NT5C NUP85 RECQL5 SLC25A19 SUMO2 TMEM94 TSEN54

Column: Table_3.XLSX-AD003_Family-Unnamed_4
Genes (15): MUC16 OR1M1 OR7D2 OR7D4 OR7E24 OR7G1 OR7G2 OR7G3 ZNF177 ZNF266 ZNF317 ZNF559 ZNF559-ZNF177 ZNF560 ZNF699

Column: Table_3.XLSX-AD003_Family-Unnamed_5
Genes (19): AGPAT2 AJM1 CCDC183 DIPK1B EGFL7 ENTR1 INPP5E LCN10 LCN15 LCN6 LCN8 MAMDC4 NOTCH1 PHPT1 PMPCA RABL6 SEC16A SNAPC4 TMEM141

Column: Table_3.XLSX-AD003_Family-Unnamed_6
Genes (9): MCRIP2 METTL26 NHLRC4 PIGQ PRR35 RAB40C RHOT2 WDR90 WFIKKN1

Column: Table_3.XLSX-AD003_Family-Unnamed_7
Genes (5): C21orf58 LSS MCM3AP PCNT YBEY

Column: Table_3.XLSX-AD004_Family-Supplementary_Table_3_Genes_in_homozygous_regions_across_families
Genes (19): ABCB6 ANKZF1 ASIC4 ATG9A CNPPD1 DES DNAJB2 DNPEP GLB1L GMPPA PTPRN RESP18 RETREG2 SLC23A3 SPEG STK16 TUBA4A TUBA4B ZFAND2B

Column: Table_3.XLSX-AD004_Family-Unnamed_1
Genes (25): GCSAML NLRP3 OR11L1 OR13G1 OR14A16 OR14A2 OR14K1 OR14L1 OR1C1 OR2AJ1 OR2B11 OR2C3 OR2G2 OR2G3 OR2T8 OR2W3 OR6F1 OR9H1 TRIM58 VN1R5 ZNF124 ZNF496 ZNF669 ZNF670 ZNF695

Column: Table_3.XLSX-AD005_Family-Supplementary_Table_3_Genes_in_homozygous_regions_across_families
Genes (9): CCDC141 FKBP7 OSBPL6 PJVK PLEKHA3 PRKRA SESTD1 TTN ZNF385B

Column: Table_3.XLSX-AD005_Family-Unnamed_1
Genes (16): GLT8D1 GNL3 ITIH1 ITIH3 ITIH4 MUSTN1 NEK4 NT5DC2 PBRM1 RFT1 SFMBT1 SPCS1 STAB1 STIMATE STIMATE-MUSTN1 UQCC5

Column: Table_3.XLSX-AD005_Family-Unnamed_2
Genes (23): AIF1 APOM ATP6V1G2 BAG6 C6orf47 CSNK2B DDX39B GPANK1 HLA-B HLA-C LST1 LTA LTB LY6G5B LY6G5C MCCD1 MICA MICB NCR3 NFKBIL1 PRRC2A PSG1 TNF

Column: Table_3.XLSX-AD005_Family-Unnamed_3
Genes (18): ANTKMT CAPN15 CCDC78 FBXL16 JMJD8 MCRIP2 METRN METTL26 NHLRC4 PIGQ PRR35 RAB40C RHBDL1 RHOT2 STUB1 WDR24 WDR90 WFIKKN1

Column: Table_3.XLSX-AD005_Family-Unnamed_4
Genes (16): PCDHB10 PCDHB11 PCDHB12 PCDHB13 PCDHB14 PCDHB15 PCDHB16 PCDHB2 PCDHB3 PCDHB4 PCDHB5 PCDHB6 PCDHB7 PCDHB8 PCDHB9 SLC25A2

Column: Table_3.XLSX-AD005_Family-Unnamed_5
Genes (15): ANO9 CDHR5 DEAF1 DRD4 EPS8L2 HRAS IRF7 LMNTD2 LRRC56 PHRF1 PTDSS2 RASSF7 RNH1 SCT TMEM80

Column: Table_3.XLSX-AD005_Family-Unnamed_6
Genes (31): AUNIP CATSPER4 CD52 CEP85 CNKSR1 CRYBG2 DHDDS EXTL1 FAM110D HMGN2 LDLRAP1 LIN28A MACO1 MAN1C1 MTFR1L PAFAH2 PAQR7 PDIK1L RHCE RHD RPS6KA1 RSRP1 SELENON SH3BGRL3 SLC30A2 STMN1 TMEM50A TRIM63 UBXN11 ZNF593 ZNF683

Column: Table_3.XLSX-Case-Control-Unnamed_1
Genes (7): CDPF1 CELSR1 GTSE1 PKDREJ PPARA TRMU TTC38

Column: Table_3.XLSX-Case-Control-Unnamed_45
Genes (6): GGA3 GRB2 MIF4GD MRPS7 SLC25A19 TMEM94

Column: Table_3.XLSX-All_Merged-Supplementary_Table_3_Genes_in_homozygous_regions_across_families; Table_3.XLSX-Merged_Singletons-Supplementary_Table_3_Genes_in_homozygous_regions_across_families
Genes (112): ACY3 ADRM1 AIP ALDH3B2 ANKRD13D ARFGAP1 ASAP3 B3GALT4 BAK1 BHLHE23 BIRC7 BRSK1 CABP2 CABP4 CARNS1 CDK2AP2 CHRNA4 CLCF1 CNR2 COL11A2 COL20A1 CORO1B COX6B2 CUTA DAXX DIDO1 DNAAF3 E2F2 EEF1A2 ELOA EPHB2 FNDC11 FUCA1 GALE GARIN5B GID8 GPR152 GRK2 GSTP1 HMGCL HNRNPR HRH3 HSD17B8 HSPBP1 HTR1D ID3 IL11 ISOC2 ITPR3 KCNQ2 KDM1A KDM2A KIFC1 KMT5C LAMA5 LUZP1 LYPLA2 NAT14 NDUFV1 NKAIN4 NUDT8 OSBPL2 PFDN6 PHF1 PITHD1 PITPNM1 PNRC2 POLD4 PPDPF PPP1CA PPP6R1 PTK6 PTPRCAP PTPRH RAD9A RGL2 RHOD RING1 RPL11 RPL28 RPS18 RPS21 RPS6KB2 RXRB SHISA7 SLC17A9 SLC39A7 SRMS SRSF10 SSC5D SSH3 SYNGAP1 SYT5 TAPBP TBC1D10C TBX10 TCEA3 TEX46 TMEM134 TMEM150B TMEM190 TMEM238 TMEM86B TNNI3 UBE2S VPS52 WDR46 YTHDF1 ZBTB22 ZBTB9 ZNF436 ZNF628

Column: Table_3.XLSX-All_Merged-Unnamed_1; Table_3.XLSX-Merged_Singletons-Unnamed_1
Genes (47): A4GALT ACO2 ARFGAP3 ATP5MGL CCDC134 CENPM CHADL CSDC2 CWC15 CYB5R3 CYP2D6 CYP2D7 DESI1 DNAJB7 EP300 L3MBTL2 MEI1 NAGA NDUFA6 NFAM1 PACSIN2 PHETA2 PHF5A PMM1 POLDIP3 POLR3H RANGAP1 RBX1 RRP7A SEPTIN3 SERHL2 SHISA8 SLC25A17 SMDT1 SMIM45 SNU13 SREBF2 ST13 TCF20 TEF TNFRSF13C TOB2 TTLL1 WBP2NL XPNPEP3 XRCC6 ZC3H7B

Column: Table_3.XLSX-All_Merged-Unnamed_2; Table_3.XLSX-Merged_Singletons-Unnamed_2
Genes (137): ABCF1 ACTN3 AGPAT2 AJM1 ATAT1 B4GAT1 BANF1 BBS1 BRMS1 C21orf58 C6orf136 CASKIN2 CATSPER1 CCDC183 CCDC87 CD248 CNIH2 CST6 CTSF DDR1 DHX16 DIPK1B DPP3 DRAP1 EGFL7 EIF1AD ENTR1 FLOT1 GABBR1 GAL3ST3 GGA3 GNL1 GRB2 HFE HLA-A HLA-E HLA-F HLA-G IER3 INPP5E JPT1 KLC2 LCN10 LCN15 LCN6 LCN8 LLGL2 LSS MAMDC4 MAS1L MCM3AP MCRIP2 MDC1 METTL26 MIF4GD MOG MRPL11 MRPS18B MRPS7 MUC16 MYO15B NHLRC4 NOTCH1 NPAS4 NRM NT5C NUP85 OR10C1 OR11A1 OR12D1 OR12D2 OR1M1 OR2H1 OR2H2 OR2I1 OR7D2 OR7D4 OR7E24 OR7G1 OR7G2 OR7G3 PACS1 PCNT PELI3 PHPT1 PIGQ PLEKHA3 PMPCA POLR1H PPP1R10 PPP1R11 PPP1R18 PRR3 PRR35 RAB1B RAB40C RABL6 RECQL5 RHOT2 RIN1 RNF39 RPP21 SART1 SEC16A SF3B2 SLC25A19 SLC29A2 SNAPC4 SUMO2 TMEM141 TMEM151A TMEM94 TRIM10 TRIM15 TRIM26 TRIM31 TRIM39 TRIM39-RPP21 TRIM40 TSEN54 TSGA10IP TTN TUBB UBD WDR90 WFIKKN1 YBEY YIF1A ZDHHC24 ZFP57 ZNF177 ZNF266 ZNF317 ZNF559 ZNF559-ZNF177 ZNF560 ZNF699

Column: Table_3.XLSX-All_Merged-Unnamed_3; Table_3.XLSX-Merged_Singletons-Unnamed_3
Genes (44): ABCB6 ANKZF1 ASIC4 ATG9A CNPPD1 DES DNAJB2 DNPEP GCSAML GLB1L GMPPA NLRP3 OR11L1 OR13G1 OR14A16 OR14A2 OR14K1 OR14L1 OR1C1 OR2AJ1 OR2B11 OR2C3 OR2G2 OR2G3 OR2T8 OR2W3 OR6F1 OR9H1 PTPRN RESP18 RETREG2 SLC23A3 SPEG STK16 TRIM58 TUBA4A TUBA4B VN1R5 ZFAND2B ZNF124 ZNF496 ZNF669 ZNF670 ZNF695

Column: Table_3.XLSX-All_Merged-Unnamed_4; Table_3.XLSX-Merged_Singletons-Unnamed_4
Genes (128): AIF1 ANO9 ANTKMT APOM ATP6V1G2 AUNIP BAG6 C6orf47 CAPN15 CATSPER4 CCDC141 CCDC78 CD52 CDHR5 CEP85 CNKSR1 CRYBG2 CSNK2B DDX39B DEAF1 DHDDS DRD4 EPS8L2 EXTL1 FAM110D FBXL16 FKBP7 GLT8D1 GNL3 GPANK1 HLA-B HLA-C HMGN2 HRAS IRF7 ITIH1 ITIH3 ITIH4 JMJD8 LDLRAP1 LIN28A LMNTD2 LRRC56 LST1 LTA LTB LY6G5B LY6G5C MACO1 MAN1C1 MCCD1 MCRIP2 METRN METTL26 MICA MICB MTFR1L MUSTN1 NCR3 NEK4 NFKBIL1 NHLRC4 NT5DC2 OSBPL6 PAFAH2 PAQR7 PBRM1 PCDHB10 PCDHB11 PCDHB12 PCDHB13 PCDHB14 PCDHB15 PCDHB16 PCDHB2 PCDHB3 PCDHB4 PCDHB5 PCDHB6 PCDHB7 PCDHB8 PCDHB9 PDIK1L PHRF1 PIGQ PJVK PLEKHA3 PRKRA PRR35 PRRC2A PSG1 PTDSS2 RAB40C RASSF7 RFT1 RHBDL1 RHCE RHD RHOT2 RNH1 RPS6KA1 RSRP1 SCT SELENON SESTD1 SFMBT1 SH3BGRL3 SLC25A2 SLC30A2 SPCS1 STAB1 STIMATE STIMATE-MUSTN1 STMN1 STUB1 TMEM50A TMEM80 TNF TRIM63 TTN UBXN11 UQCC5 WDR24 WDR90 WFIKKN1 ZNF385B ZNF593 ZNF683

Column: Table_4.DOCX-0-Gene
Genes (9): ADH1B ADH1C CHRNA4 FAAH GABBR2 HIP1 OGFR OPRM1 TF
